Paper: PMC10592471 (part 2 of 6)
Source: Rummagene, which extracts columns of genes from supplementary tables. Genes are given as human symbols even where the study used another organism, and not in the table's order.

Column: NIHMS1912771-supplement-4.xlsx-D-HEp3_DN_NR2F1_ind_DN-NR2F1_Ind_DN
Caption: overlapped with upregulated and downregulated genes, respectively, in spontaneously dormant D-HEp3 cells (Figure S3B; **Table S3**)
Genes (612): AASDHPPT, ABCA13, ABCC2, ABCF1, ABHD17C, ABLIM3, ACADSB, ACAT1, ACOX2, ACP2, ACTRT3, ADAP2, ADAT3, ADI1, ADPRS, AEBP2, AHR, AJUBA, ALDH4A1, AMD1, AMDHD2, AMIGO2, AMMECR1, AMOTL2, ANAPC13, ANKEF1, ANKFY1, ANKRD10, ANKRD34A, ANKRD54, ANLN, AP1M2, APC, ARC, ARFRP1, ARHGAP17, ARHGAP27, ARHGAP39, ARHGDIA, ARHGEF11, ARHGEF35, ARHGEF39, ARID5B, ARMC5, ARMC6, ARMCX6, ARNT2, ARPIN, ARRDC4, ASF1B, ATAD3B, ATF6B, ATP5MF-PTCD1, ATP6V0A1, ATP6V1C1, ATRIP, B3GALT6, BAG1, BAG3, BAX, BBS1, BCDIN3D, BCOR, BDP1, BLOC1S3, BLTP3A, BOP1, BRCA1, BRD2, C10orf90, C12orf43, C1R, C1orf105, C3orf52, C6orf58, C8orf58, CALB2, CANX, CARS2, CAV1, CBX6, CC2D2A, CCAR1, CCDC138, CCDC142, CCDC18, CCDC71, CCDC86, CCDC97, CCN3, CCND1, CD163L1, CDC42EP2, CDC42EP3, CDK15, CENPB, CENPM, CENPS, CEP164, CEP19, CFAP44, CFL2, CHAMP1, CHD8, CHML, CHMP6, CHST3, CHTF8, CLBA1, CLCN7, CLN6, CLPTM1L, COA7, COG8, COL8A1, COQ8A, COQ9, CORO1C, CPEB2, CPLX1, CPSF7, CRIM1, CRYBG1, CSPP1, CTDSP1, CTNS, CTSD, CUEDC1, CWC25, CXCL5, CYB5D2, CYB5R1, CYP4V2, CYREN, DAG1, DAGLB, DCAF4, DCLK2, DDI2, DDRGK1, DDX20, DDX28, DDX31, DDX39A, DDX3X, DDX5, DET1, DGCR8, DHFR, DHRS13, DHRS4, DHX33, DHX34, DHX9, DIDO1, DLAT, DMXL1, DNAAF5, DNAJC11, DNAJC16, DNAJC17, DNAJC30, DNTTIP2, DOP1A, DPF3, DPH1, DUSP14, DUSP28, DYNC2H1, E2F2, EBNA1BP2, EEPD1, EFNA5, EGFR, EGLN1, EI24, EIF4EBP2, EIF4G1, ELAC2, ENKUR, ENOSF1, ENTR1, ERF, ESF1, ETS2, EVA1A, EWSR1, EXOSC5, EXOSC6, F3, FAM111B, FAM13B, FAM241A, FAM53A, FAM53C, FAM86B1, FDX2, FEM1A, FER, FHIP1A, FICD, FLRT2, FOXD1, FOXRED2, FRYL, FSAF1, FUS, FXN, FZD2, FZD7, GAR1, GCDH, GCFC2, GEMIN4, GEN1, GFUS, GINS2, GINS3, GOLGA1, GPATCH3, GPATCH4, GPR176, GPR39, GRWD1, GTF2A1, GTF3C4, GYS1, H1-2, H2AC6, H2BC8, H4C14, H4C8, H4C9, HDDC3, HELZ, HEXB, HGH1, HGSNAT, HIRIP3, HMGA2, HMMR, HMOX2, HNRNPM, HNRNPR, HNRNPU, HPS6, HRC, HSPA1A, IER5, IFI27, IFIT2, IFIT3, IFRD2, IFT22, IFT46, IFT56, IGFLR1, IL6, IL6ST, IMP3, INO80, IP6K1, IPO4, IQCE, IRS1, ISM1, ITGBL1, ITPRIPL2, JAGN1, KANSL1, KCNQ5, KCTD3, KDM2A, KHK, KIAA0586, KIAA0753, KIAA1671, KIF13A, KIF17, KIF24, KIFC3, KIRREL1, KRI1, KRT80, L3MBTL2, LAMP1, LARP1, LATS2, LMNA, LRRC45, LRRC73, LSS, LUC7L2, LY6K, MAEA, MAMLD1, MAT2A, MAVS, MCAT, MCM2, MCOLN1, MDM2, MED11, MED13, MED22, MEPCE, MGME1, MICAL3, MID1, MLLT1, MMP15, MOK, MRM2, MRPL1, MRTO4, MSANTD3-TMEFF1, MT1E, MTCL1, MTDH, MTRFR, MUL1, MYBL2, MYL4, MYO18A, MYOF, MYOM2, NAF1, NBPF1, NBPF12, NBPF26, NEK4, NF2, NIP7, NIPAL3, NME6, NOG, NOP14, NOP2, NOP56, NOP58, NOP9, NOS3, NQO1, NTSR1, NUCLEOLIN, NUDT19, NUP153, NXF1, ORAI2, OSMR, PABPC4, PAFAH2, PARS2, PC, PCDHGA12, PCLO, PCNT, PDPR, PDRG1, PES1, PFAS, PGF, PHF23, PIEZO1, PIGW, PITPNA, PKMYT1, PLA2G15, PLAGL2, PLXNA3, PMFBP1, POFUT1, POLA1, POLR1A, POLR2L, POLR3H, POP1, POR, PPAN, PPIF, PPM1D, PPP1R10, PPP4R1, PPRC1, PRCC, PRDM4, PRDM8, PRMT2IP, PRMT3, PRMT6, PSEN2, PSKH1, PSMB10, PSPC1, PUM1, PYCR3, QDPR, RAB35, RAB36, RAB7B, RAPGEF6, RASGRF1, RBAK, RBL1, RBM12, RBM12B, RBM25, RC3H1, RCC1, RELCH, RENBP, REXO4, RHBDD3, RHOB, RHPN2, RIMBP3, RIN2, RIOX2, RIPK1, RLF, RMND5B, RNF115, RPA2, RPRD2, RPS6KA4, RPTOR, RPUSD1, RREB1, RRP12, RRS1, SAFB, SAMD4A, SAMHD1, SCAF8, SCARB2, SCLY, SCYL3, SERINC2, SERTAD1, SETD1A, SETD1B, SETMAR, SF3B4, SFPQ, SFXN2, SGSH, SH2D5, SLC19A1, SLC23A2, SLC25A10, SLC25A13, SLC25A38, SLC2A1, SLC30A1, SLC37A4, SLC38A1, SLC38A2, SLC38A7, SLC38A9, SLC3A2, SLC4A2, SLC7A11, SLTM, SMAD1, SMC1A, SMDT1, SMG8, SNAPC1, SNRNP25, SNX4, SON, SPECC1L, SPHK2, SPNS1, SRSF1, SRSF2, SRSF3, SRSF6, SSPN, STARD13, STARD9, STX3, SUGP1, SUPT6H, SURF6, SYNCRIP, SYNE1, TACO1, TAF4, TAF4B, TBC1D4, TBCD, TCF4, TCTN2, TENT5B, TERT, TET3, TFAP4, TFDP1, TGS1, THAP12, THRAP3, TICAM1, TIGD5, TIGD6, TIMM13, TIPARP, TJP2, TLR3, TMEM18, TMEM185B, TMEM201, TMEM250, TMEM41A, TMEM80, TOB1, TONSL, TRA2B, TRIM21, TRIM25, TRIM54, TRIM56, TRIM63, TRIP11, TSC22D2, TSEN2, TSPAN10, TUBB4B, TWNK, UAP1L1, UBAP2, UBASH3B, UBE2J2, UBTF, UBXN11, UBXN8, UHRF1, URB1, URGCP, USP31, USP40, USP42, UTP14A, UTP15, UTP20, VEGFC, VKORC1L1, VPS18, WASHC2C, WDR3, WDR33, WDR43, WDR62, WDR73, WDR81, WDR90, WNT10B, WTAP, WWP2, YTHDC1, YTHDF2, YWHAG, ZBTB2, ZBTB38, ZBTB45, ZC3H12C, ZC3H4, ZC3H7A, ZC3H7B, ZCCHC14, ZCCHC8, ZFHX3, ZFP36L2, ZFP41, ZFX, ZFY, ZFYVE26, ZIC2, ZMPSTE24, ZNF142, ZNF17, ZNF200, ZNF202, ZNF212, ZNF296, ZNF316, ZNF319, ZNF324, ZNF395, ZNF407, ZNF436, ZNF446, ZNF473, ZNF507, ZNF526, ZNF543, ZNF546, ZNF557, ZNF574, ZNF622, ZNF623, ZNF629, ZNF638, ZNF696, ZNF707, ZNF747, ZNF75A, ZNF764, ZNF778, ZNHIT2, ZNRF3, ZSCAN5A

Column: NIHMS1912771-supplement-4.xlsx-D-HEp3_DN_NR2F1_ind_DN-D_HEP3_DN_NR2F1_Ind_DN
Caption: overlapped with upregulated and downregulated genes, respectively, in spontaneously dormant D-HEp3 cells (Figure S3B; **Table S3**)
Genes (256): ABHD5, ABI3BP, ABL2, ADAM12, ADAMTS1, ADCY9, AHCTF1, AHNAK, AHNAK2, AKR1E2, AMIGO1, AMMECR1L, ANK3, ANKRD12, ANKRD28, ANKRD36, ANKRD36C, ANKRD50, ANTXR2, AP3D1, AREG, ARHGAP1, ARHGAP12, ARHGAP18, ARHGEF10, ARHGEF28, ATP2B1, B4GALT5, BCL7A, BDKRB1, BEST3, BMPER, BROX, BTBD6, CAD, CD109, CD47, CEBPA, CEP250, CFAP251, CHIC2, CITED2, CLDN14, CMTR2, COL4A6, COL5A2, CPNE7, CREBRF, CSGALNACT2, CSRNP1, CYP1B1, DCAF6, DEGS1, DENND5B, DHX30, DNAJC5, DOCK4, DOCK9, DOLK, DSEL, DST, DUSP10, DYRK1A, DYRK3, E2F7, EFNB1, EFR3A, EGLN2, EML6, ENTPD7, EP300, ERC1, ERRFI1, EVC, FAM171B, FAM50B, FJX1, FLCN, FMN1, FMNL2, FNIP1, FNIP2, FOS, FOXO3, FOXP1, FOXQ1, FRMD6, FTL, FZD8, GAS2L3, GCLC, GJC1, GK, GNPDA1, HAPSTR1, HAS2, HEATR1, HECW2, HIC1, HIPK2, HIPK3, HIVEP1, HK2, HLX, HRAS, HRH1, HS1BP3, IGFBP3, IL24, IL6R, IRGQ, ITGA10, ITGA6, JMY, JUN, KAT6A, KDSR, KIDINS220, KIF13B, KLF5, KLF6, KLHL21, LATS1, LENG9, LGR4, LMLN, LOX, LPAR3, LPIN1, LRIG1, LRRC58, LRRC8E, LSM14B, LTV1, LURAP1L, MACF1, MAD2L1BP, MAP1A, MAP7D3, MARCHF4, MBP, MGA, MICAL2, MOB3A, MOCS3, MTCH2, MTHFR, MYC, MYEOV, MYO16, NAA30, NABP1, NAT10, NAV3, NBPF8, NCAPH2, NCOA3, NEDD4, NHLRC2, NRP1, ODC1, OGFR, OLFML3, OTUD1, OTUD7B, OXSR1, PALM2AKAP2, PBRM1, PCGF6, PDE4DIP, PEA15, PHRF1, PKIG, PLEC, PMAIP1, PMVK, PPP1R15A, PPP1R3B, PRKAR2A, PRRX1, PSD4, PURA, PWWP3A, QSER1, RALA, RANBP2, RAP1GAP2, RAP2B, RAPGEF1, RASAL2, RESF1, RGMB, RGS19, RNF149, RPL7L1, RRAGC, RUVBL1, S100A2, SACK1G, SACS, SAMD3, SASH1, SERPINB10, SERPINB2, SERTAD2, SETD2, SFR1, SGK1, SH3PXD2B, SHC3, SLC22A1, SLC25A22, SLC26A11, SLC29A1, SLC43A3, SLC9B2, SLIT2, SMAP2, SOAT1, SOWAHC, SOX1, SPRY2, SRGAP1, STC2, STEAP3, STPG1, SWAP70, SYNJ2, TENM3, TEX10, TGFBR2, TMEM200A, TNC, TNFAIP3, TNFSF9, TP53BP2, TPD52L2, TRAK2, TSC22D1, TTLL12, TXLNB, USP53, USP54, VAPB, VGF, VPS37B, WDR35, WDR6, WDR82, WWC1, ZKSCAN2, ZNF281, ZNF512B, ZNF532, ZNFX1, ZZZ3

Column: NIHMS1912771-supplement-6.xlsx-THEP_rose_down_assoc_aza_atra-gene_name_x
Caption: upregulated and 56 (in NR2F1-ind upregulated) genes regulated by enhancers (Figures S4C and S4D; **Table S5**)
Genes (266): ABCA13, ABHD17C, ABHD5, ABL2, ADAM12, ADAT3, ADCY9, AEBP2, AJUBA, ALDH4A1, AMIGO1, AMIGO2, AMMECR1L, AMOTL2, ANAPC13, ANKRD10, ANKRD50, AP1M2, AP3D1, ARC, ARHGAP12, ARHGAP27, ARHGAP39, ARHGEF11, ARHGEF28, ARID5B, ARNT2, ARPIN, ATAD3B, ATP2B1, ATRIP, B3GALT6, B4GALT5, BCL7A, BDP1, BLOC1S3, BOP1, C10orf90, C1R, C3orf52, CARS2, CCDC18, CCDC71, CD163L1, CDC42EP3, CEP19, CFAP251, CFAP44, CFL2, CHD8, CHIC2, CHML, CITED2, CLCN7, CLDN14, COL5A2, CPNE7, CPSF7, CREBRF, CRYBG1, CSPP1, CYP1B1, CYREN, DAG1, DAGLB, DDX3X, DEGS1, DGCR8, DHRS4, DHX30, DHX9, DLAT, DMXL1, DNAAF5, DNAJC11, DNTTIP2, DOCK9, DST, DYNC2H1, DYRK1A, EFNA5, EGFR, EP300, ETS2, EWSR1, EXOSC6, FAM50B, FDX2, FEM1A, FER, FHIP1A, FJX1, FMNL2, FNIP1, FOS, FOXD1, FOXO3, FOXP1, FOXQ1, GCDH, GEMIN4, GFUS, GINS2, GJC1, GPATCH4, GPR176, GRWD1, H4C9, HECW2, HGH1, HGSNAT, HIPK3, HIVEP1, HMOX2, HS1BP3, IFT22, IGFBP3, IP6K1, IPO4, IRGQ, JAGN1, KIF17, KLF6, KLHL21, KRI1, L3MBTL2, LPAR3, LRRC58, LSS, LURAP1L, LY6K, MACF1, MAP7D3, MOB3A, MRTO4, MTCH2, MUL1, MYBL2, MYC, MYO18A, MYOF, NABP1, NBPF1, NCAPH2, NEDD4, NF2, NME6, NOG, NOP56, NOP9, NRP1, ODC1, OTUD1, PARS2, PCGF6, PCNT, PGF, PIGW, PITPNA, PKIG, PLAGL2, PLEC, PMFBP1, POFUT1, POLA1, PPAN, PPP1R3B, PRCC, PRKAR2A, PSD4, PSPC1, PUM1, PWWP3A, PYCR3, QSER1, RAB35, RALA, RAPGEF6, RASGRF1, RBL1, RCC1, RHBDD3, RHOB, RIPK1, RMND5B, RPA2, RPUSD1, RRAGC, RREB1, S100A2, SACK1G, SACS, SAMD4A, SAMHD1, SCLY, SERPINB10, SERPINB2, SERTAD1, SETD1B, SFXN2, SH2D5, SHC3, SLC19A1, SMAD1, SNX4, SOAT1, SOWAHC, SOX1, SPECC1L, SPNS1, SRSF2, SRSF6, STC2, STEAP3, SYNCRIP, TBC1D4, TCF4, TENM3, TFAP4, TGS1, THAP12, TICAM1, TIGD5, TIGD6, TMEM250, TNC, TNFAIP3, TONSL, TP53BP2, TRIM56, TRIP11, TSC22D1, TSEN2, TXLNB, UBASH3B, UBE2J2, UHRF1, USP40, USP42, UTP15, UTP20, VEGFC, VGF, VKORC1L1, WDR35, WDR43, WDR6, WDR90, YTHDF2, ZC3H4, ZC3H7B, ZCCHC14, ZFP36L2, ZFP41, ZFX, ZNF296, ZNF316, ZNF407, ZNF473, ZNF546, ZNF623, ZNF696, ZNF707, ZNF778, ZNFX1, ZNRF3

Column: NIHMS1912771-supplement-6.xlsx-THEP_rose_up_assoc_aza_atra-gene_name_x
Caption: upregulated and 56 (in NR2F1-ind upregulated) genes regulated by enhancers (Figures S4C and S4D; **Table S5**)
Genes (248): ABCA1, ABHD10, ABI2, ABRAXAS1, ACAT2, ACBD3, ACSL1, ACTN1, ADORA2B, ADTRP, AIM2, AKAP12, AKR1C1, AKR1C3, ANGPT1, ANGPTL4, ANKS6, ANXA10, AP2M1, AP3S1, APLP2, ARF4, ARHGAP30, ARL14EPL, ARMC9, ARPC5, ATG12, ATL2, ATP5MJ, ATP9A, BBS2, BMP6, BORCS5, BUD23, C11orf68, C18orf54, CA11, CAB39, CARD8, CASP3, CAT, CBR4, CCDC30, CD46, CDKN2B, CEP57, CEP85, CHCHD6, CHMP5, CHMP7, CLDND1, CNGA1, COA8, COL6A3, COMMD10, COPA, COQ2, CPT1A, CTSB, CUL4B, CYP26B1, DENND4C, DERA, DHRS3, DLGAP4, DNAJB11, DTNB, DYNC1I2, ECM1, EDRF1, EFNB2, EGR3, EHBP1L1, EHF, EIF1, EIF2S2, EML5, ENTPD4, EPRS1, ERMP1, ETV5, ETV6, FAM131A, FAM167A, FAM234B, FAM89B, FDFT1, FDX1, FHL2, FKBP10, FLNB, FOSL1, FYN, GALNT12, GLCE, GOLGA5, GORASP2, GPAT3, GPR107, GTF3C3, HACE1, HADHA, HADHB, HAUS6, HCAR2, HEBP1, HOXA1, HOXA3, HOXA4, HOXA5, HPSE, HSPA5, IER5L, IFFO2, IFT80, IGF2BP2, IL33, IL33R, INSIG2, ITGA1, ITM2C, KCNMB4, KIF3C, KLF7, KLHL2, KRT10, KRT15, KRT34, KRT79, KRTAP2-3, LAMA4, LARP6, LIF, LIMK1, LOXL2, LRATD2, LTBP3, LYSET, MAP3K9, MARCKS, MB21D2, ME2, MLLT3, MNAT1, MSMO1, MT2A, MTHFD1L, MTPN, MTX2, NBL1, NBPF10, NECTIN1, NIPSNAP1, NMT2, NOTCH2, NOTCH2NLA, NQO2, NRIP1, NTMT1, OLAH, OTUD3, OXR1, PELO, PGAP1, PGD, PHC1, PINX1, PITPNC1, PLAU, PLEKHH2, PMEPA1, POLD4, PREP, PRIM2, PRKCI, PRNP, PSD3, PSMD2, PTGES, PTK2, PTPRS, PTPRU, PXK, RFFL, RFTN1, RFX8, RIDA, RNF215, RNGTT, RP1L1, RSL24D1, RTF2, RUNX2, SEC22B, SEC24D, SEM1, SEMA7A, SERPINB1, SFN, SIGLEC9, SKAP2, SLC25A37, SLC36A4, SLC39A9, SLC44A1, SLF2, SMCO4, SMYD2, SPOCK1, SRPK1, SRSF4, STRA6, STRAP, STX1A, SUPT20H, SUPT3H, SYN1, TAGLN3, TANK, TBC1D10A, TFPI, TIMP1, TMED7-TICAM2, TMEM167A, TNFRSF10B, TNFRSF10D, TOX2, TPGS2, TPMT, TUBE1, TWIST1, TXNDC5, UBE2F, UBXN4, UFM1, UHRF2, USF1, USP11, USP21, UXS1, VCL, VMP1, VWA8, YIF1A, YIPF5, ZCCHC24, ZNF92, ZRANB1

Column: NIHMS1912771-supplement-7.xlsx-D-HEp3-Enh_vs_AA-up_genes-D-Enh
Caption: enhancers were upregulated and downregulated, respectively, in AZA+atRA reprogrammed T-HEp3 (Figures 2F and S4F; **Table S6**)
Genes (834): AAAS, ABCB9, ABCD1, ABHD17B, ABHD17C, ABLIM3, ACD, ACO1, ACOX2, ACP6, ACSF3, ADAMTS12, ADAMTSL1, ADAT1, ADAT3, ADCK2, ADGRE5, ADPGK, AGK, AHDC1, AHRR, AJM1, AJUBA, AK1, AKAP1, ALDH1B1, ALDH3B1, ALG1, ALG10B, ALG14, AMACR, ANAPC15, ANAPC2, ANKEF1, ANKMY2, ANKRD1, ANKRD10, ANKRD26, ANKRD33B, ANKRD46, ANKS3, ANP32B, ANTKMT, ANTXR1, AOPEP, AP1B1, AP1M2, AP4M1, AP5S1, AP5Z1, APOLD1, APRT, ARFGEF3, ARHGEF17, ARHGEF39, ARL2BP, ARMC5, ARMC7, ARNT2, ASAH2B, ASAP3, ASB8, ASCC2, ASL, ATMIN, ATP5MC1, ATP5MC2, ATP5ME, ATP5MF, ATP5MG, ATP6V0D1, ATPAF2, AVEN, B3GALT6, B3GLCT, B3GNT5, BAIAP2, BAZ1B, BBS1, BCAR1, BCL9L, BICD1, BMP4, BOK, BRD3OS, BRIP1, BRMS1, BRPF3, BZW2, C11orf71, C19orf47, C1R, C1S, C1orf159, C21orf58, C2CD2L, C8orf58, CA9, CARD10, CARD19, CASP2, CAST, CASTOR1, CATSPER1, CAV1, CAVIN1, CBFB, CCDC152, CCDC157, CCDC32, CCDC9B, CCND1, CD58, CDC25A, CDC26, CDC45, CDCA3, CDH24, CDK10, CDK15, CDK20, CDKN1B, CDKN2C, CDT1, CENATAC, CENPN, CENPS, CENPT, CEP78, CEP89, CES2, CFAP119, CFAP410, CFAP68, CFDP1, CFH, CHAC2, CHD4, CHKA, CHMP6, CHST12, CILK1, CKLF, CLBA1, CLCF1, CLDN15, CLN6, CLSTN3, CLTCL1, CMC2, CNDP2, COBLL1, COL16A1, COL4A1, COL4A2, COL5A1, COL7A1, COL8A1, COMMD7, COMTD1, COPRS, COQ7, COQ9, COTL1, COX14, COX19, COX4I1, COX7B, CPLX1, CPSF4, CREB3, CREB3L1, CREBZF, CRTC1, CSK, CSKMT, CTCF, CTDSPL, CTNNAL1, CTU2, CXADR, CXXC5, CYB561A3, CYB561D1, CYB5B, CYB5D2, CYREN, DAB2IP, DAGLA, DCAF12, DCTN3, DDRGK1, DDX28, DDX31, DDX47, DDX51, DEF8, DENND1A, DERPC, DHFR, DHODH, DIS3L, DISP1, DISP2, DNAAF3, DNAAF5, DNAJC11, DNAJC2, DNAJC22, DNAJC25, DNAL1, DNLZ, DPF1, DPF3, DPH7, DRC8, DTNBP1, DUT, DYNC1LI2, DYNLT2B, DYRK1B, E2F2, E2F4, EDC4, EDF1, EDIL3, EEF1AKMT1, EHD1, EI24, EID2B, EIF1AD, EIF3B, EIF5, ELAC1, ELF4, EMC8, EME1, EME2, EMP3, ENC1, ENKD1, EOLA1, EPHA2, EPHB6, EPHX1, EVI2B, EXOG, EXOSC3, EXOSC6, F12, F3, FABP5, FADS2, FADS3, FAM13B, FAM171A1, FAM20C, FAM219B, FAM222A, FAM3C, FANCA, FANCC, FAS, FAT4, FBXL14, FBXL15, FBXL17, FBXO43, FBXW5, FEM1A, FEN1, FGFRL1, FIZ1, FLG, FLNC, FNTB, FOXC1, FOXM1, FOXRED2, FTSJ1, FUS, FXN, GADD45B, GAPDH, GAREM1, GARRE1, GATD3, GBA1, GBA2, GET4, GFER, GFOD2, GINS2, GINS3, GINS4, GKAP1, GLYR1, GMNN, GNB3, GOLGA1, GPD2, GPM6A, GSE1, GSTCD, GTF2IRD2B, GTF3C4, GUSB, GVQW3, H2AJ, H2AX, HAUS5, HIKESHI, HILPDA, HIRA, HKDC1, HMGN2, HMGXB3, HOXB6, HOXD3, HSBP1, HSPA1B, HSPG2, HYLS1, IFIT1, IFITM2, IFT22, IFT46, IGFLR1, IKBKE, IL17RC, IL18BP, IL4R, INAFM2, INF2, ING3, INPP5E, INPP5J, INTS13, INTS14, INTS5, IPPK, IQCN, IRAK1, IRF1, IRS1, ITFG2, ITGA3, ITGB3BP, JADE2, JMJD8, JRK, KANK2, KARS1, KCTD11, KEAP1, KIAA2013, KIF24, KLF4, KLHDC4, KMT5C, KNSTRN, KRABD4, KRT18, KRT7, KRT80, LACTB, LBHD1, LBX2, LCAT, LCTL, LDLRAP1, LEF1, LETM2, LFNG, LIFR, LIMK2, LINS1, LMNB1, LOXL1, LRPAP1, LRRC59, LSM5, LSR, LTBR, LUC7L, LY6K, LYAR, LYSMD4, MAGEB17, MAGEF1, MAGOHB, MAMDC4, MAP3K1, MAP3K14, MAT2A, MATCAP1, MAVS, MBD3, MBLAC2, MBTPS1, MC1R, MCC, MCCC2, MCM2, MCM7, MCRIP2, MCRS1, MCTS1, MED22, MELK, MELTF, MEPCE, MESD, METTL26, MFAP3L, MGAT5B, MGME1, MICA, MICB, MICOS10, MIEF2, MIF, MKKS, MKNK2, MLF2, MMAB, MOB3C, MOK, MRM2, MRPL1, MRPL11, MRPL16, MRPL20, MRPL27, MRPL38, MRPL40, MRPL41, MRPL51, MRPL52, MRPL57, MRPL58, MRPS2, MRPS22, MRPS33, MRPS34, MRRF, MRTO4, MT1E, MT1X, MTFP1, MTHFS, MVK, MYBL1, MYO18A, MYO5B, MYORG, MZF1, NAA16, NAA35, NAA40, NACC2, NAE1, NANS, NAV2, NBPF1, NCBP2AS2, NDOR1, NDUFA8, NDUFAF8, NDUFB10, NDUFB2, NDUFC1, NDUFV3, NEK6, NF2, NFATC3, NFIX, NHERF1, NHERF2, NLRX1, NNMT, NOL8, NOMO3, NOP56, NQO1, NR2F1, NR6A1, NRGN, NSMF, NT5C, NUBP1, OAS3, OBSL1, OIP5, OLFML2B, ORAI2, ORAI3, PALLD, PALS1, PARD6A, PARP16, PARP6, PAXX, PCGF5, PCLAF, PCNA, PCNT, PDCD7, PDE2A, PDGFA, PDK2, PDPR, PDRG1, PDSS1, PEX12, PGBD1, PGP, PGRMC1, PHAF1, PHF19, PHLDA2, PHLPP2, PHPT1, PIERCE1, PIEZO1, PILRB, PIR, PKM, PKP3, PLA2G15, PLEKHG4, PLEKHN1, PLK2, PLOD1, PLOD3, PLP2, PLXNB3, PMPCA, PNPO, POLD2, POLE3, POLR2J, POLR2L, POLR3B, POM121C, POP1, POP4, PORCN, POU3F2, PPARG, PPCDC, PPIA, PPIF, PPIP5K1, PRAG1, PRICKLE1, PRKAR1B, PRKCA, PRMT7, PRPF4, PRR7, PSKH1, PSMB10, PSMD5, PSPC1, PSRC1, PTCH1, PTGES2, PTPMT1, PTS, PTTG1IP, PYCR3, QSOX2, RAB36, RABIF, RABL6, RAD23B, RAD51C, RANBP10, RASGRF1, RASSF4, RASSF5, RBM14, RBM3, RCC1L, RDH13, REX1BD, RFWD3, RFX7, RGP1, RGS20, RHOBTB3, RIPK1, RMDN3, RMI1, RNASEH2B, RNASEH2C, RNF166, RNF8, RPA3, RPGRIP1L, RPL13, RPL35, RPL7A, RPP25L, RPP40, RPS27L, RPS6KA1, RPS6KB1, RPS6KB2, RPUSD1, RPUSD2, RRBP1, RRP15, RRS1, RTL8C, RXRA, SAPCD2, SCAI, SCCPDH, SCRIB, SDSL, SEC11A, SEC14L1, SEMA3B, SEMA6B, SENP1, SEPTIN9, SERPINA1, SERPINB6, SETD9, SFXN2, SH3RF2, SH3TC2, SHB, SHMT1, SIGMAR1, SIVA1, SIX1, SKA2, SLC16A5, SLC19A1, SLC25A15, SLC25A42, SLC2A11, SLC35E4, SLC37A2, SLC37A4, SLC38A10, SLC39A3, SLC4A2, SLC61A1, SLC7A6, SLC9A3, SLX4IP, SMAGP, SMARCB1, SMC1A, SNAPC1, SNAPC4, SNRNP25, SNX5, SOX9, SPA17, SPACA9, SPAG1, SPAG4, SPATA33, SPIN1, SPIRE2, SPOP, SREBF1, SRSF2, STEEP1, STK36, STK38, STRBP, STS, STX18, SUGP2, SULT1A3, SURF2, SURF6, SUV39H1, SYDE1, SYNPO, SYT1, SYTL2, TACO1, TAF1C, TARBP2, TARS1, TBC1D24, TBC1D3D, TCF25, TCHP, TELO2, TFAM, TFDP1, TGFB2, TGM2, THAP10, THAP12, THAP7, THBS1, TICRR, TIGD1, TIGD5, TIMM8B, TIPIN, TK2, TKFC, TKT, TLCD4, TLE1, TLE4, TLR3, TMEM106C, TMEM129, TMEM185A, TMEM192, TMEM201, TMEM203, TMEM208, TMEM218, TMEM63A, TMEM65, TNS2, TNS3, TOM1L2, TOMM40, TOR2A, TOR4A, TPI1, TPM1, TPRN, TRA2A, TRAF1, TRAF2, TRAPPC2L, TREX1, TRIB2, TRIM25, TRIM56, TRIOBP, TRMO, TRMT61A, TSC22D2, TSLIG3C, TSPOAP1, TST, TTC12, TUBB3, TUBB4B, TUG1, TXN, TXNL4B, TXNRD2, TZMP1, UACA, UAP1L1, UBAC1, UBE2E3, UBXN11, UNC13D, UNC93B1, UNG, UPF3B, UQCC2, UQCC3, UQCC4, UQCR10, UQCRQ, URGCP, USP10, USP38, USP5, UTP14A, UTP4, VAMP1, VAV2, VDR, VPS18, WDR5, WDR73, WDR76, WDR90, XPA, XRCC3, YARS2, YDJC, YY2, ZBED3, ZBED8, ZBTB20, ZBTB26, ZBTB34, ZC3H18, ZC3H4, ZDHHC7, ZFP41, ZGRF1, ZMIZ1, ZMYND19, ZNF114, ZNF175, ZNF180, ZNF189, ZNF248, ZNF276, ZNF30, ZNF319, ZNF324, ZNF365, ZNF384, ZNF391, ZNF480, ZNF500, ZNF544, ZNF580, ZNF599, ZNF618, ZNF629, ZNF703, ZNF768, ZNF771, ZNF778, ZNF787, ZNF789, ZNG1F, ZNRF1, ZSCAN20, ZSCAN31, ZSCAN9

Column: NIHMS1912771-supplement-7.xlsx-D-HEp3-Enh_vs_AA-up_genes-AA_up
Caption: enhancers were upregulated and downregulated, respectively, in AZA+atRA reprogrammed T-HEp3 (Figures 2F and S4F; **Table S6**)
Genes (1177): ABCA1, ABHD10, ABHD14B, ABI2, ABRAXAS1, ACAA2, ACACA, ACAD11, ACADVL, ACAT2, ACBD3, ACER3, ACOT7, ACP1, ACP7, ACSF2, ACSL1, ACSL3, ACSL4, ACSS2, ACTN1, ACTR2, ACYP1, ADAMTS16, ADAMTS6, ADARB1, ADGRB2, ADORA2B, ADTRP, AGAP2, AGPAT4, AHCYL1, AIM2, AKAP12, AKR1B1, AKR1C1, AKR1C3, AKT3, ALDH1A3, ALDOA, ALDOC, ALOXE3, ALPK1, ANGPT1, ANGPTL4, ANKH, ANKRD27, ANKS6, ANXA1, ANXA10, ANXA2R, ANXA7, AOC2, AOC3, AP1S2, AP2A1, AP2M1, AP3M2, AP3S1, APBB2, APEX2, APLP2, APOBEC3B, APPL1, ARB2A, ARCN1, AREL1, ARF4, ARFGAP1, ARFIP2, ARG2, ARHGAP24, ARHGAP26, ARHGAP30, ARHGDIB, ARHGEF3, ARID5A, ARL1, ARL14EPL, ARL4A, ARL4C, ARL5B, ARMC9, ARPC1A, ARPC1B, ARPC2, ARPC3, ARPC5, ARRB2, ARTN, ASB1, ASGR1, ASIC1, ASNS, ATF4, ATF5, ATF6, ATG12, ATG13, ATG16L1, ATG16L2, ATL2, ATOSB, ATP13A2, ATP1A3, ATP1B1, ATP5MJ, ATP6AP2, ATP6V0D2, ATP8B1, ATP9A, ATXN2L, AZI2, AZIN2, B4GALT4, BBLN, BBS2, BBS9, BCAP29, BCAS4, BCL10, BCL2L13, BCL3, BDH2, BET1L, BHLHE40, BICDL1, BIK, BMP1, BMP6, BOD1, BORCS5, BRIX1, BRK1, BRSK1, BRWD3, BTBD1, BTG1, BTN3A1, BUD23, C11orf68, C12orf57, C18orf54, C1QTNF1, C1orf174, C1orf198, C1orf21, C3, C4orf46, CA11, CA5B, CAB39, CABP1, CALD1, CALM1, CALR, CALU, CAPN5, CAPZA1, CARD8, CARS1, CASP3, CAT, CBR4, CCDC14, CCDC186, CCDC30, CCDC69, CCDC71L, CCDC80, CCL20, CCL5, CCM2, CCND3, CCNE1, CCNG1, CCNH, CCNI, CCZ1, CD274, CD37, CD46, CDA, CDC50A, CDK1, CDK5RAP1, CDKN2B, CDKN2D, CDR2L, CEBPG, CEP44, CEP57, CEP85, CFAP58, CHCHD2, CHCHD6, CHEK2, CHMP1B, CHMP5, CHMP7, CHP1, CHPF, CHST11, CHST7, CIAO1, CIB1, CKAP4, CKS2, CLDND1, CLIC4, CLINT1, CLIP4, CLMB, CLMN, CMC4, CNGA1, CNN2, CNN3, CNOT8, COA1, COA8, COG5, COG6, COL6A3, COMMD10, COPA, COPB2, COPG1, COPS6, COQ2, CORO1A, COX11, COX6B1, COX7A2, COX7A2L, COX7C, COX8A, CPED1, CPT1A, CPT1C, CRACD, CRBN, CRY2, CSF3, CSNK2A1, CSRP1, CSRP2, CSTA, CTH, CTHRC1, CTNNA1, CTNND1, CTSB, CTSC, CXCL2, CXCL3, CXCL8, CYFIP1, CYP51A1, CYRIB, DAB2, DAP, DCP2, DCTN4, DDIT3, DDIT4, DDX3Y, DENND4C, DERA, DERL1, DESI1, DGKD, DIP2C, DLC1, DLG1, DLG3, DLG4, DLGAP4, DMKN, DNAH10, DNAJB11, DNAJB5, DNAJC1, DNAJC21, DNAJC24, DNAJC6, DNM1L, DOCK11, DOCK5, DPM2, DPP3, DPYSL3, DRC9, DTNB, DUSP1, DUSP6, DYNC1I2, DYRK4, DZIP3, EAF2, ECE1, ECH1, ECHDC1, ECI2, ECM1, EDA, EDRF1, EEF1B2, EFL1, EFNA4, EFNB2, EGR3, EHBP1L1, EHF, EIF1, EIF1B, EIF2AK1, EIF2S2, EIF3H, EIF4A1, EIF4EBP1, ELP5, EMC2, EML5, ENTPD4, EPRS1, ERG28, ERGIC1, ERLEC1, ERMP1, ERO1B, ESM1, ESRP1, ESYT2, ETFDH, ETV5, ETV6, EXOC4, EXOSC4, EXTL2, EXTL3, FADS1, FAM114A1, FAM131A, FAM149B1, FAM167A, FAM177A1, FAM20B, FAM234B, FAM89B, FAP, FBXO11, FBXO22, FBXO30, FBXO32, FCHSD2, FCRLA, FCRLB, FDFT1, FDPS, FDX1, FGF2, FHL2, FIG4, FILIP1, FKBP10, FLNB, FLOT1, FLYWCH2, FOSL1, FOXC2, FRRS1, FUNDC2, FUT8, FXYD5, FYN, FZD4, G3BP2, GAB2, GALNT11, GALNT12, GBE1, GCH1, GCNT1, GDF15, GDI1, GDPD5, GFI1, GFPT1, GHITM, GJA1, GJB2, GLCE, GM2A, GMIP, GNAO1, GNAS, GNG11, GOLGA5, GOLGA7B, GOLT1B, GORASP2, GOSR2, GOT1, GPAM, GPN1, GPR107, GPR153, GPR161, GPR3, GPSM3, GPT2, GPX1, GRAMD1C, GSKIP, GSN, GSTO1, GTF2E2, GTF3A, GTF3C3, GTPBP8, GUCY1A2, GXYLT2, GZF1, HABP4, HACE1, HADHA, HADHB, HAUS6, HBS1L, HCAR2, HCLS1, HCN2, HEBP1, HES1, HINT3, HJURP, HLTF, HMBOX1, HMGA1, HMGCR, HMGN4, HMOX1, HOXA1, HOXA3, HOXA4, HOXA5, HOXB9, HPS3, HPSE, HSD11B1, HSD17B7, HSDL2, HSPA5, HTD2, HUS1, IDH1, IDH3B, IDI1, IDS, IER2, IER3IP1, IFNGR2, IFT20, IFT80, IGF2BP2, IGFN1, IGSF8, IGSF9B, IL13RA1, IL1A, IL1B, IL20RB, IL23A, IL27RA, IL31RA, IL33, IL33R, IL7, ILF2, ILRUN, IMMT, IMPA1, INHBA, INHBE, INO80C, INSIG1, INSIG2, INSYN2B, INTS10, INTS4, INTS8, IRF2BPL, ISCU, ISG20, ITGA1, ITGA5, ITGB1, ITM2C, ITPKA, ITPR1, ITPRID2, ITPRIP, IVNS1ABP, JAK1, JAK2, JARID2, JAZF1, JTB, KCNMB4, KDELR2, KDELR3, KDR, KGD4, KHDC4, KIAA0513, KIF21B, KIF3C, KLC4, KLF10, KLF2, KLF7, KLHDC10, KLHL2, KLHL24, KLHL5, KLHL7, KPNB1, KRT10, KRT33B, KRT34, KRT79, KRTAP2-3, KYAT1, LAMA4, LAMB1, LANCL1, LARP6, LARS1, LAS1L, LAT, LCA5, LCMT1, LCN1, LCP1, LDAF1, LEPROTL1, LIMK1, LMAN1, LMO4, LONRF1, LOXL2, LPAR2, LPXN, LRATD2, LRP8, LSM11, LSM12, LTA4H, LTBP1, LTBP3, LTBP4, LYPLA1, LYSET, MAGED1, MAGED2, MANF, MAOA, MAP2K4, MAP3K13, MAP3K20, MAP3K4, MAP3K5, MAP3K7, MAP4K2, MAP4K4, MAPT, MARCHF5, MARCKS, MARF1, MARS1, MATR3, MB21D2, MBD5, MBOAT2, MCF2L2, MCFD2, MCL1, MCRIP1, MCU, MDFIC, ME2, MEAK7, MED8, MEI1, MEIS3, MET, METAP1, METTL4, METTL9, MEX3B, MFAP2, MFF, MFGE8, MGAT5, MID1IP1, MINPP1, MKRN1, MKRN2, MLEC, MLLT3, MLX, MMD, MMP1, MMP13, MMP9, MMUT, MNAT1, MON1B, MOSPD2, MPC2, MRC2, MRPL17, MRPL32, MRPS15, MRPS6, MSMO1, MSN, MSRB3, MSX1, MT-CO1, MT-ND6, MT2A, MTHFD1L, MTHFD2, MTMR11, MTO1, MTPN, MTRF1L, MTSS1, MTX2, MUC20, MVD, MYCT1, MYL12A, MYL12B, NACC1, NAMPT, NARF, NARS1, NBDY, NBL1, NBPF10, NBPF14, NCBP2, NCKAP1L, NDE1, NDEL1, NDRG1, NDUFA12, NDUFB4, NDUFS4, NEU3, NFKBIA, NFYC, NGRN, NIPSNAP1, NLRC4, NLRP3, NOC3L, NOS1AP, NOTCH2, NOTCH2NLA, NOTCH2NLB, NPC1, NQO2, NR4A2, NRBF2, NRIP1, NRIP3, NRP2, NSFL1C, NT5E, NTAQ1, NTMT1, NTNG2, NTPCR, NUDCD1, NUF2, NUS1, NXT1, OAF, OCIAD2, ODF2, OLAH, OPN3, OPTN, ORC3, ORMDL1, OSBP, OSBPL2, OSBPL6, OSBPL8, OSBPL9, OSCAR, OSGIN2, OSTF1, OTUD3, OXR1, PAK1, PAK3, PAPPA2, PAPSS1, PAQR3, PAQR4, PAQR8, PARP2, PCK2, PCNX2, PCOLCE2, PCYOX1L, PDE3A, PDE5A, PDIA6, PDK3, PDLIM4, PDZD11, PEDS1, PELO, PFN2, PGAP1, PGD, PGM1, PGM2, PGM3, PGPEP1, PHACTR1, PHC1, PHC2, PHF1, PHF21A, PHF8, PIGU, PINK1, PIP4K2A, PIP4P2, PISD, PITPNC1, PJA1, PLA2G4A, PLAT, PLAU, PLAUR, PLCD1, PLEKHH2, PLGRKT, PLK3, PLPP5, PLS3, PLXNA2, PMM1, POC1B, POC1B-GALNT4, PODXL, POFUT2, POGLUT2, POLB, POLD4, POLR2G, POLR2K, POLR3D, POPDC2, PPA2, PPARD, PPID, PPIL3, PPM1G, PPP1CC, PPP1R11, PPP1R21, PPP1R26, PPP2R1B, PPP2R2D, PPP2R5D, PPP4R4, PRAF2, PRDX5, PREP, PREX1, PRIM2, PRKAB2, PRKAG2, PRKCI, PRKRA, PRNP, PROS1, PRRC1, PRSS22, PRSS23, PRSS53, PSAP, PSAT1, PSD3, PSMA1, PSMA5, PSMA6, PSMD2, PSME2, PTGES, PTGFR, PTGIR, PTHLH, PTK2, PTK7, PTPN1, PTPN7, PTPRS, PTPRU, PTPRZ1, PXK, PXN, PXYLP1, PYGB, QPCTL, QTGAL, QTMAN, R3HDM1, RAB11A, RAB2A, RAB2B, RAB31, RAB39B, RAB3A, RAB3IP, RAB43, RAB4B, RAB5A, RAB5B, RAB6A, RABGGTB, RAC2, RAD1, RAI14, RALGPS2, RANBP9, RAPGEF5, RARB, RARS2, RASA4, RASA4B, RASGRP3, RASSF8, RBBP4, RBCK1, RBPJ, RCN1, RCN3, RDH11, RECQL, RETREG3, RFFL, RFLNB, RFTN1, RFX8, RGPD5, RGPD6, RGS4, RHOF, RHOT1, RINT1, RIPK2, RNASE4, RND1, RND3, RNF181, RNF20, RNF207, RNF215, RNF43, RNGTT, RNPEP, RP1L1, RPL22L1, RPL39L, RPL4, RPLP0, RPN1, RPS11, RPS27, RPS29, RPS6KA3, RSAD1, RSL24D1, RTF2, RTN2, RTN3, RTN4, RTRAF, RUFY3, RUMY4, RUNX2, S100A6, S1PR2, SAMD9, SARS1, SAT1, SBF2, SBSN, SCD, SCRN1, SEC13, SEC14L2, SEC22B, SEC23A, SEC24D, SEC31A, SEC61G, SEM1, SEMA4B, SEMA7A, SEPTIN10, SEPTIN6, SERGEF, SERPINA9, SERPINB7, SERPINE2, SESTD1, SEZ6L2, SFN, SH2B3, SH2D2A, SH3KBP1, SH3RF1, SIGIRR, SIGLEC15, SIGLEC9, SIPA1L1, SIRPB1, SKAP2, SLC14A1, SLC20A1, SLC25A1, SLC25A26, SLC25A3, SLC25A37, SLC25A40, SLC25A5, SLC26A6, SLC31A1, SLC35E1, SLC36A1, SLC36A4, SLC38A12, SLC39A10, SLC39A8, SLC39A9, SLC41A1, SLC44A1, SLC66A3, SLC9A7, SLCO1B3, SLF2, SLFN5, SLITRK6, SMAP1, SMCO4, SMIM14, SMIM3, SMYD2, SNAI2, SNAPC3, SNRPG, SNRPN, SNX30, SOX4, SPANXB1, SPICE1, SPOCD1, SPOCK1, SPP1, SPRY4, SPTSSA, SQLE, SRA1, SREBF2, SRGAP2B, SRGAP2C, SRGN, SRP54, SRP72, SRPK1, SRPRA, SRPX, SRPX2, SRSF4, SS18L1, SSBP3, ST3GAL4, STAM2, STARD3, STARD3NL, STARD4, STEAP2, STIM1, STIMATE, STK17A, STK24, STK38L, STK39, STMN3, STN1, STRAP, STX10, STX12, STX16, STX1A, STXBP1, SUCLG2, SUDS3, SUN3, SUPT20H, SUPT3H, SUPT7L, SYCE3, SYN1, SYTL3, TAF7, TAGLN3, TANK, TAOK3, TAPT1, TBC1D1, TBC1D10A, TBC1D2, TBC1D20, TBC1D7, TBC1D8B, TCAF1, TECPR1, TEF, TES, TFAP2A, TFPI, TFPI2, TGIF1, TGOLN2, TIMP1, TINF2, TIPRL, TM4SF19, TMC6, TMED3, TMED4, TMED7-TICAM2, TMED9, TMEM131L, TMEM135, TMEM156, TMEM165, TMEM167A, TMEM167B, TMEM214, TMEM219, TMEM230, TMEM39A, TMEM41B, TMEM44, TMEM71, TMEM8B, TMEM9, TMLHE, TMTC2, TMX3, TNFAIP6, TNFRSF10B, TNFRSF10D, TNFRSF1A, TNFRSF6B, TNFRSF9, TNFSF8, TNIP1, TNNT1, TOM1L1, TOMM20, TOX2, TP53INP2, TPGS2, TPM4, TPMT, TPT1, TRAPPC11, TRAPPC6B, TRIB3, TRIM45, TRIML2, TRMT2B, TRNT1, TSG101, TSPAN13, TSPAN14, TTC3, TTC39C, TTC9C, TTL, TTLL7, TUBE1, TWF2, TWIST1, TXNDC12, TXNDC5, UAP1, UBE2D1, UBE2F, UBE2I, UBE2T, UBXN4, UCHL3, UFL1, UFM1, UHRF2, UMAD1, UNC119, UPP1, UQCRC1, UQCRC2, USF1, USP11, USP21, USP25, USP48, UXS1, VCL, VEGFA, VEPH1, VKORC1, VLDLR, VMA22, VMP1, VPS26B, VPS37A, VRK2, VWA8, WARS1, WBP1, WDFY1, WDR1, WDR13, WDR41, WIPI1, WNT5B, WSB2, WWTR1, XPOT, XRRA1, YIF1A, YIPF2, YIPF5, YME1L1, ZBTB14, ZC3H6, ZCCHC17, ZDHHC13, ZDHHC24, ZFAND3, ZHX1-C8orf76, ZMAT2, ZNF185, ZNF550, ZNF672, ZNF699, ZNF766, ZNF92, ZNHIT6, ZPR1, ZRANB1, ZUP1, ZYX

Column: NIHMS1912771-supplement-7.xlsx-D-HEp3-Enh_vs_AA-up_genes-D-Enh_AA_up
Caption: enhancers were upregulated and downregulated, respectively, in AZA+atRA reprogrammed T-HEp3 (Figures 2F and S4F; **Table S6**)
Genes (51): ADAM15, ADM, APMAP, CACNA2D4, CDH4, CHN1, CUL4B, CYP26B1, DHCR7, DHRS3, EZH2, GALNT10, GLG1, GLRX, GOLM1, GPAT3, HIBADH, HOXC10, HPCAL1, HSP90AA1, ID1, IER5L, IFFO2, IFRD1, IGFBP6, KRT15, KRT8, LAMB3, LIF, MAP3K9, MBNL2, NECTIN1, NMT2, NOL4L, NPTXR, OSBPL7, PFKFB4, PINX1, PLS1, PMEPA1, PNPLA3, POLR2C, RIDA, S100A10, S1PR1, SERPINB1, SLC11A2, SMIM10L1, STRA6, TIMP2, ZCCHC24
